Paper: PMC12539832
Source: Rummagene, which extracts columns of genes from supplementary tables. Genes are given as human symbols even where the study used another organism, and not in the table's order.

Column: 2317-6385-eins-23-eAO1601-suppl01.pdf-2-Gene_ID; 2317-6385-eins-23-eAO1601-suppl01.pdf-2-Gene_name
Genes (35): ABCB4 AHR AHRR ALAS1 APOA5 CCNC CPT1A CREBBP EP300 FAM120B FDFT1 ME1 MED13 MED15 MED17 MED23 MED24 MED25 MED26 MED29 MED31 NCOA1 NFYA NFYC NR1H3 NR1H4 NRF1 PPARGC1A RORA SMARCD3 SREBF1 SULT2A1 TBL1X THRAP3 TRIB3

Column: 2317-6385-eins-23-eAO1601-suppl01.pdf-5-Gene_ID; 2317-6385-eins-23-eAO1601-suppl01.pdf-5-Gene_name
Genes (47): ACADM ACSL1 AGT ANKRD1 APOA1 ARNT BMAL1 CARM1 CD36 CDK19 CDK8 CLOCK CYP1A1 FADS1 FHL2 G0S2 GLIPR1 GPS2 GRHL1 HELZ2 HMGCR HMGCS2 MED1 MED10 MED13L MED18 MED20 MED21 MED22 MED28 MED4 MED6 MED9 NCOA2 NCOA3 NCOR1 NFYB NR1D1 NR1H2 PLIN2 PPARG RGL1 SIN3B SLC27A1 TGS1 TIAM2 TNFRSF21
